Paper: PMC10967379
Source: Rummagene, which extracts columns of genes from supplementary tables. Genes are given as human symbols even where the study used another organism, and not in the table's order.

Column: jciinsight-9-176147-s218.xlsx-Figure_3-Figure_3
Genes (28): ABHD11, BAZ1B, BCL7B, BUD23, CLDN3, CLDN4, CLIP2, DNAJC30, EIF4H, ELN, FKBP6, FZD9, GTF2I, GTF2IRD1, GTF2IRD2, LAT2, LIMK1, METTL27, MLXIPL, NCF1, NSUN5, RCC1L, RFC2, STX1A, TBL2, TMEM270, TRIM50, VPS37D
